Gene lists read by software from the paper's tables and supplementary files (Rummagene). Names were converted to human gene symbols, whatever the organism studied; row order is not kept.

Genes (17): CD44, CDX2, COL2A1, FABP4, FOXA2, GATA1, GATA3, NANOG, NT5E, PAX6, RUNX2, SNAI1, SOX2, SOX9, TBX6, THY1, TWIST1
Column: bmr.0184.nxml-Table-Gene

Paper: PMC12038162
